Paper: PMC9314667 (part 2 of 6)
Source: Rummagene, which extracts columns of genes from supplementary tables. Genes are given as human symbols even where the study used another organism, and not in the table's order.

Column: Table_2.xlsx-CellTalkDB-annotation_we_just_remian_the_ligand-receptor_pairs_in_human
Caption: supported by at least two resources for subsequent analysis (35–39) ( Figure S1A , **Table S2**)  Ligand-receptor resources  Click here for additional data file
Genes (815): A2M AANAT ACE ACE2 ACTR2 ADA ADAM10 ADAM12 ADAM15 ADAM17 ADAM2 ADAM28 ADAM9 ADAMTS3 ADCYAP1 ADIPOQ ADM ADM2 AFDN AGRN AGRP AGT AGTRAP AHSG ALB ALKAL1 ALKAL2 ALOX5AP AMELX AMH ANG ANGPT1 ANGPT2 ANGPT4 ANGPTL1 ANGPTL2 ANGPTL3 ANGPTL4 ANOS1 ANXA1 APELA APLN APOA1 APOA2 APOA4 APOB APOC1 APOC2 APOC3 APOC4 APOD APOE APP AREG ARF1 ARF4 ARF6 ARPC5 ARTN ASIP AVP AZGP1 B2M BCAN BDNF BGN BMP1 BMP10 BMP15 BMP2 BMP3 BMP4 BMP5 BMP6 BMP7 BMP8A BMP8B BSG BST1 BST2 BTC BTLA C1QA C1QB C1QTNF1 C1QTNF5 C3 C4A C4B C4BPA C5 CALCA CALCB CALM1 CALM2 CALM3 CALML3 CALR CAMP CCK CCL1 CCL11 CCL13 CCL14 CCL15 CCL16 CCL17 CCL18 CCL19 CCL2 CCL20 CCL21 CCL22 CCL23 CCL24 CCL25 CCL26 CCL27 CCL28 CCL3 CCL3L3 CCL4 CCL5 CCL7 CCL8 CCN1 CCN2 CCN3 CCN6 CD14 CD160 CD200 CD24 CD274 CD34 CD40LG CD55 CD58 CD59 CD5L CD6 CD70 CD86 CD99 CDH1 CEACAM1 CEACAM16 CEACAM5 CEACAM6 CEL CER1 CFC1 CFH CGA CGB3 CGB5 CGN CHAD CKLF CLCF1 CLEC2A CLEC2B CLEC2D CLEC3A CNTF CNTN2 CNTN3 CNTN4 COL11A1 COL14A1 COL16A1 COL18A1 COL1A1 COL1A2 COL2A1 COL3A1 COL4A1 COL4A2 COL4A3 COL4A4 COL4A5 COL4A6 COL5A1 COL5A2 COL6A1 COL6A2 COL6A3 COL7A1 COL8A1 COL8A2 COL9A1 COL9A2 COL9A3 COLQ COMP CORT CP CPAMD8 CRH CRIPTO CRISP2 CRISP3 CRP CSF1 CSF2 CSF3 CSH1 CSH2 CSHL1 CTF1 CTHRC1 CUBN CX3CL1 CXCL1 CXCL10 CXCL11 CXCL12 CXCL13 CXCL14 CXCL16 CXCL17 CXCL2 CXCL3 CXCL5 CXCL6 CXCL8 CXCL9 DCN DEFB1 DEFB103A DEFB103B DEFB106A DEFB4A DEFB4B DHH DKK1 DKK2 DKK3 DKK4 DLK1 DLK2 DLL1 DLL3 DLL4 DMP1 DRAXIN DSC1 DSC2 DSC3 DSCAM DSPP EBI3 EDA EDIL3 EDN1 EDN2 EDN3 EFEMP1 EFEMP2 EFNA1 EFNA2 EFNA3 EFNA4 EFNA5 EFNB1 EFNB2 EFNB3 EGF EPGN EPO EREG F10 F11 F12 F13A1 F2 F7 F8 F9 FABP5 FADD FAM3C FARP2 FASLG FAT4 FBLN1 FBLN2 FBN1 FCN2 FGA FGB FGF1 FGF10 FGF11 FGF12 FGF13 FGF14 FGF16 FGF17 FGF18 FGF19 FGF2 FGF20 FGF21 FGF22 FGF23 FGF3 FGF4 FGF5 FGF6 FGF7 FGF8 FGF9 FGG FGL1 FLT3LG FN1 FSHB FST FYN GAD1 GAL GALP GAS6 GAST GC GCG GDF1 GDF10 GDF11 GDF15 GDF2 GDF5 GDF6 GDF7 GDF9 GDNF GH1 GH2 GHRH GHRL GIP GNAI2 GNAS GNB3 GNRH1 GNRH2 GPC3 GPHA2 GPI GREM1 GRN GRP GSTM2 GSTO1 GSTP1 GUCA2A GUCA2B GZMB HAS2 HBEGF HCRT HDC HEBP1 HGF HLA-A HLA-B HLA-C HLA-E HLA-G HMGB1 HP HPX HRAS HRG HSP90AA1 HSP90B1 HSPA1A HSPA4 HSPA8 HSPG2 IAPP IBSP ICAM1 ICAM2 ICAM3 ICAM4 ICAM5 ICOSLG IFNA1 IFNA10 IFNA13 IFNA14 IFNA16 IFNA17 IFNA2 IFNA21 IFNA4 IFNA5 IFNA6 IFNA7 IFNA8 IFNB1 IFNE IFNG IFNL1 IFNL2 IFNL3 IFNW1 IGF1 IGF2 IGFBP4 IGFL1 IGFL2 IGFL3 IHH IL10 IL11 IL12A IL12B IL13 IL15 IL16 IL17A IL17B IL17C IL17F IL18 IL19 IL1A IL1B IL1RN IL2 IL20 IL21 IL22 IL23A IL24 IL25 IL26 IL27 IL3 IL31 IL33 IL34 IL36A IL36B IL36G IL37 IL38 IL4 IL5 IL6 IL7 IL9 INHA INHBA INHBB INHBC INHBE INS INSL3 INSL5 IRAK4 ITGB3BP ITIH2 IZUMO1 JAG1 JAG2 JAM3 KISS1 KITLG KLK3 KNG1 L1CAM LACRT LAMA1 LAMA2 LAMA3 LAMA4 LAMA5 LAMB1 LAMB2 LAMB3 LAMC1 LAMC2 LAMC3 LCN1 LCN2 LEFTY1 LEFTY2 LEP LGALS1 LGALS3BP LGALS8 LGALS9 LHB LIF LIN7C LIPC LIPH LMAN1 LPA LPL LRIG1 LRIG2 LRPAP1 LTA LTB LTBP1 LTBP3 LTF LUM LYPD3 LYZ MADCAM1 MATN1 MBL2 MDK MEGF10 MELTF MEPE MFAP2 MFAP5 MFGE8 MFNG MIA MICA MICB MIF MLN MMP1 MMP12 MMP13 MMP2 MMP7 MMP9 MST1 MSTN MTMR4 MUC7 NAMPT NCAM1 NCAN NCR3LG1 NDP NGF NID1 NID2 NLGN1 NLGN2 NLGN3 NMB NMS NMU NODAL NPB NPFF NPNT NPPA NPPB NPPC NPS NPTX1 NPTX2 NPVF NPW NPY NRG1 NRG2 NRG3 NRG4 NRTN NTF3 NTF4 NTN1 NTN3 NTN4 NTNG1 NTNG2 NTS NUCB2 NXPH1 NXPH2 NXPH3 OBP2A OLFM2 OMG ORM1 OSM OSTN OXT P4HB PCSK1N PCSK9 PDAP1 PDCD1LG2 PDGFA PDGFB PDGFC PDGFD PDX1 PDYN PENK PF4 PGF PI3 PIGA PIGF PIP PKM PLA2G10 PLAT PLAU PLG PLTP PMCH PNOC PODXL PODXL2 POMC PON2 PPBP PPY PRG4 PRL PRLH PRND PROC PROK1 PROK2 PROS1 PSAP PSEN1 PSPN PTGS2 PTH PTH2 PTHLH PTMA PTN PTPN11 PTPN6 PYY QDPR QRFP RAET1E RAET1G RAET1L RARRES2 RBP3 RBP4 RELN REN RETN RGMA RGMB RIMS1 RIMS2 RLN1 RLN2 RLN3 RNASE2 RPH3A RSPO1 RSPO2 RSPO3 RSPO4 RTN4 S100A1 S100A10 S100A12 S100A4 S100A8 S100A9 S100B SAA1 SCGB1A1 SCGB3A1 SCGB3A2 SCT SELPLG SEMA3A SEMA3B SEMA3C SEMA3D SEMA3E SEMA3F SEMA3G SEMA4A SEMA4B SEMA4C SEMA4D SEMA4F SEMA4G SEMA5A SEMA6A SEMA6D SEMA7A SERPINA1 SERPINA7 SERPINC1 SERPINE1 SERPINE2 SERPING1 SFRP1 SFRP2 SFTPA1 SFTPA2 SFTPD SHANK1 SHANK2 SHBG SHH SLIT1 SLIT2 SLIT3 SLPI SLURP1 SORBS1 SOST SOSTDC1 SPINK1 SPINT1 SPON2 SPP1 SPTAN1 SPTBN2 SPX SST ST6GAL1 SYK SYTL3 TAC1 TAC3 TAC4 TCN2 TCTN1 TF TFF1 TFF2 TFPI TG TGFA TGFB1 TGFB2 TGFB3 TGM2 TGS1 THBS1 THBS2 THPO TIMP1 TIMP2 TIMP3 TLN1 TNC TNF TNFSF10 TNFSF11 TNFSF12 TNFSF13 TNFSF13B TNFSF14 TNFSF15 TNFSF18 TNFSF4 TNFSF8 TNFSF9 TPH1 TRH TSHB TSLP UCN UCN2 UCN3 ULBP1 ULBP2 ULBP3 UTS2 UTS2B VASP VCAM1 VCAN VCL VEGFA VEGFB VEGFC VEGFD VIM VIP VTN VWF WIF1 WNT1 WNT11 WNT16 WNT2 WNT2B WNT3 WNT3A WNT4 WNT5A WNT5B WNT6 WNT7A WNT7B WNT8A WNT8B WNT9B XCL1 XCL2 YARS1 ZG16B ZP3

Column: Table_2.xlsx-CellTalkDB-Unnamed_1
Caption: supported by at least two resources for subsequent analysis (35–39) ( Figure S1A , **Table S2**)  Ligand-receptor resources  Click here for additional data file
Genes (780): A1BG ABCA1 ACKR1 ACKR2 ACKR3 ACKR4 ACKR5 ACVR1 ACVR1B ACVR1C ACVR2A ACVR2B ACVRL1 ADCY1 ADCY7 ADCY8 ADCY9 ADCYAP1R1 ADGRB2 ADGRE2 ADGRE5 ADGRG1 ADGRL1 ADGRL2 ADGRL4 ADGRV1 ADIPOR1 ADIPOR2 ADORA1 ADORA2A ADORA2B ADRA2A ADRA2B ADRB2 ADRB3 AGER AGR2 AGTR1 AGTR2 ALCAM ALK ALOX5 AMFR AMHR2 ANTXR1 APCDD1 APLNR APLP1 APLP2 AQP1 AQP5 AQP6 AR ART1 ASGR1 ASGR2 ATP1A3 ATP6AP2 ATRN AVPR1A AVPR1B AVPR2 AXL BAMBI BCAM BDKRB1 BDKRB2 BEX3 BMPR1A BMPR1B BMPR2 BOC BRS3 C1QBP C3AR1 C5AR1 C5AR2 CACNA1C CADM1 CALCR CALCRL CANX CATSPER1 CAV1 CCBE1 CCKAR CCKBR CCR1 CCR10 CCR2 CCR3 CCR4 CCR5 CCR6 CCR7 CCR8 CCR9 CCRL2 CD151 CD163 CD19 CD1A CD1B CD1D CD2 CD200R1 CD209 CD22 CD247 CD27 CD28 CD300LF CD33 CD36 CD3D CD3G CD4 CD40 CD44 CD46 CD47 CD48 CD5 CD53 CD63 CD68 CD69 CD72 CD74 CD79A CD80 CD81 CD82 CD9 CD93 CDH2 CDH5 CDH7 CDON CELSR2 CFTR CHRM1 CHRM3 CHRNA4 CHRNA7 CLDN4 CLEC10A CLEC12A CLEC4M CMKLR1 CMKLR2 CNGA2 CNR1 CNR2 CNTFR CNTN1 CNTNAP1 CNTNAP2 COL13A1 COL17A1 CR1 CR2 CRHR1 CRHR2 CRLF1 CSF1R CSF2RA CSF2RB CSF3R CSPG4 CTLA4 CX3CR1 CXCR1 CXCR2 CXCR3 CXCR4 CXCR5 CXCR6 DCBLD2 DCC DCHS1 DDR1 DDR2 DPP4 DRD2 DRD4 DSG1 DSG2 DSG3 DYSF EDA2R EDAR EDNRA EDNRB EGFR ENG ENPEP EPHA1 EPHA10 EPHA2 EPHA3 EPHA4 EPHA5 EPHA6 EPHA7 EPHA8 EPHB1 EPHB2 EPHB3 EPHB4 EPHB6 EPOR ERAP1 ERBB2 ERBB3 ERBB4 ESAM ESR1 EZR F11R F2R F2RL1 F2RL2 F2RL3 F3 FAP FAS FCER1A FCGR1A FCGR2A FCRL4 FFAR2 FGFR1 FGFR2 FGFR3 FGFR4 FGFRL1 FLRT3 FLT1 FLT3 FLT4 FPR1 FPR2 FPR3 FSHR FZD1 FZD10 FZD2 FZD3 FZD4 FZD5 FZD6 FZD7 FZD8 FZD9 GABBR2 GALR1 GALR2 GALR3 GAS1 GCGR GFRA1 GFRA2 GFRA3 GFRA4 GFRAL GHR GHRHR GHSR GIPR GJB2 GLP1R GLP2R GLRA2 GNRHR GP1BA GP1BB GP6 GP9 GPC1 GPC2 GPC4 GPC5 GPIHBP1 GPNMB GPR151 GPR171 GPR20 GPR25 GPR35 GPR37 GPR37L1 GPR39 GPR42 GPR75 GPR84 GPRC6A GRIN2A GRIN2B GRIN2C GRIN2D GRM1 GRM3 GRM4 GRM5 GRM7 GRPR GUCY2C GUCY2D HAVCR2 HCRTR1 HCRTR2 HFE HHIP HJV HLA-F HMMR HRH1 HRH2 HRH3 HRH4 HTR1A HTR1B HTR1D HTR1E HTR1F HTR2A HTR2B HTR2C HTR4 HTR5A HTR6 HTR7 ICOS IFITM1 IFNAR1 IFNAR2 IFNGR1 IFNGR2 IFNLR1 IGF1R IGF2R IGFLR1 IL10RA IL10RB IL11RA IL12RB1 IL12RB2 IL13RA1 IL13RA2 IL15RA IL17RA IL17RB IL17RC IL17RE IL18BP IL18R1 IL18RAP IL1R1 IL1R2 IL1RAP IL1RAPL1 IL20RA IL20RB IL21R IL22RA1 IL22RA2 IL23R IL27RA IL2RA IL2RB IL2RG IL31RA IL33R IL36R IL36RN IL3RA IL4R IL5RA IL6R IL6ST IL7R IL9R INSR ITGA1 ITGA10 ITGA11 ITGA2 ITGA2B ITGA3 ITGA4 ITGA5 ITGA6 ITGA7 ITGA8 ITGA9 ITGAD ITGAE ITGAL ITGAM ITGAV ITGAX ITGB1 ITGB2 ITGB3 ITGB4 ITGB5 ITGB6 ITGB7 ITGB8 IZUMO1R KCNA3 KCND1 KCND2 KCNJ10 KCNJ15 KCNJ4 KCNN4 KCNQ1 KCNQ3 KCNQ5 KDR KEL KIDINS220 KIR2DL1 KIR2DL3 KIR2DL4 KIR3DL1 KIR3DL2 KISS1R KIT KL KLB KLRB1 KLRC1 KLRC2 KLRD1 KLRF1 KLRF2 KLRG1 KLRG2 KLRK1 KREMEN1 KREMEN2 LAMP1 LAT LDLR LEPR LGR4 LGR5 LGR6 LHCGR LIFR LILRA1 LILRA4 LILRB1 LILRB2 LINGO1 LMBR1L LPAR1 LPAR2 LPAR3 LPAR4 LRP1 LRP10 LRP2 LRP4 LRP5 LRP6 LRP8 LRRC4 LRRC4C LSR LTBR LY96 LYVE1 MAG MAGED1 MARCO MAS1 MC1R MC2R MC3R MC4R MC5R MCAM MCFD2 MCHR1 MCHR2 MDGA1 MERTK MET MFRP MGRN1 MIP MLNR MMP24 MPL MRC2 MRGPRX1 MRGPRX2 MS4A4A MSN MST1R MTNR1A MTNR1B MTTP MUC1 MUC5AC MUC6 MUSK MYLK MYLK2 NCR3 NCSTN NECTIN1 NECTIN2 NECTIN3 NECTIN4 NEO1 NGFR NMBR NMUR1 NMUR2 NOTCH1 NOTCH2 NOTCH3 NOTCH4 NPBWR1 NPBWR2 NPFFR1 NPFFR2 NPR1 NPR2 NPR3 NPSR1 NPTN NPTXR NPY1R NPY2R NPY4R NPY5R NRCAM NRP1 NRP2 NRSN1 NRXN1 NRXN2 NRXN3 NT5E NTRK1 NTRK2 NTRK3 NTSR1 NTSR2 OCLN OGFR OLR1 OPRD1 OPRK1 OPRL1 OPRM1 OR1G1 OSMR OXTR P2RX7 P2RY12 PDCD1 PDCD2 PDE1A PDE1B PDE1C PDGFRA PDGFRB PECAM1 PGLYRP1 PHEX PIGR PILRA PLA2R1 PLAUR PLD1 PLD2 PLGRKT PLPP6 PLSCR4 PLXNA1 PLXNA2 PLXNA3 PLXNA4 PLXNB1 PLXNB2 PLXNB3 PLXNC1 PLXND1 PRLHR PRLR PROCR PROKR1 PROKR2 PTCH1 PTCH2 PTGDR PTGDR2 PTGER2 PTGER3 PTGER4 PTGIR PTH1R PTH2R PTK7 PTPRA PTPRB PTPRC PTPRF PTPRG PTPRK PTPRM PTPRS PTPRU PTPRZ1 PVR QRFPR RACK1 RAMP1 RAMP2 RAMP3 RECK RET RHAG RHBDF2 RHBDL2 RIPK1 ROBO1 ROBO2 ROBO4 ROR1 ROR2 RPSA RTN4R RTN4RL1 RXFP1 RXFP2 RXFP3 RXFP4 RXRA RYK RYR1 RYR2 S1PR1 S1PR3 S1PR4 S1PR5 SCARA5 SCARB1 SCARF1 SCN10A SCN4A SCN5A SCN8A SCTR SCUBE2 SDC1 SDC2 SDC3 SDC4 SELE SELL SELP SIGIRR SIGLEC10 SIRPA SLC16A2 SLC17A7 SLC18A2 SLC18A3 SLC1A5 SLC2A2 SLC37A1 SLC40A1 SLC4A11 SLC6A19 SMAD3 SMAP1 SMO SORCS2 SORCS3 SORL1 SORT1 SPN SSTR1 SSTR2 SSTR3 SSTR4 SSTR5 ST14 STAB2 STRA6 TACR1 TACR2 TACR3 TBXA2R TECTA TECTB TEK TFR2 TFRC TGFBR1 TGFBR2 TGFBR3 THBD THY1 TIE1 TLR1 TLR2 TLR4 TLR5 TLR6 TLR7 TLR9 TMED5 TMEM219 TMEM67 TMPRSS6 TNFRSF10A TNFRSF10B TNFRSF10C TNFRSF10D TNFRSF11A TNFRSF11B TNFRSF12A TNFRSF13B TNFRSF13C TNFRSF14 TNFRSF17 TNFRSF18 TNFRSF19 TNFRSF1A TNFRSF1B TNFRSF21 TNFRSF25 TNFRSF4 TNFRSF6B TNFRSF8 TNFRSF9 TPO TRADD TRAF2 TRAF3 TREM2 TRHR TRPC3 TRPC5 TRPM2 TRPM3 TRPV1 TRPV6 TSHR TSPAN1 TSPAN10 TSPAN12 TSPAN14 TSPAN15 TSPAN17 TSPAN5 TYRO3 TYROBP UNC5A UNC5B UNC5C UNC5D UTS2R VANGL2 VIPR1 VIPR2 VLDLR VSIR VTCN1 XCR1 ZNRF3

Column: Table_2.xlsx-LRdb-Ligand
Caption: supported by at least two resources for subsequent analysis (35–39) ( Figure S1A , **Table S2**)  Ligand-receptor resources  Click here for additional data file
Genes (797): A2M AANAT ACE ACTR2 ADA ADAM10 ADAM12 ADAM15 ADAM17 ADAM2 ADAM23 ADAM28 ADAM9 ADCYAP1 ADIPOQ ADM ADM2 AFDN AGRN AGRP AGT AHSG ALB ALOX5AP AMELX AMELY AMH ANGPT1 ANGPT2 ANGPT4 ANGPTL1 ANGPTL2 ANGPTL3 ANGPTL4 ANOS1 ANXA1 APLN APOA1 APOA2 APOA4 APOB APOC1 APOC2 APOC3 APOC4 APOD APOE APP AREG ARF1 ARPC5 ARTN ASIP AVP AZGP1 B2M BCAN BDNF BGN BMP10 BMP15 BMP2 BMP4 BMP5 BMP6 BMP7 BMP8A BMP8B BSG BST1 BST2 BTC BTLA C1QA C1QB C1QTNF1 C1QTNF5 C3 C4A C4B C4BPA C5 C6orf15 CALCA CALCB CALM1 CALM2 CALM3 CALR CAMP CCK CCL1 CCL11 CCL13 CCL14 CCL15 CCL16 CCL17 CCL18 CCL19 CCL2 CCL20 CCL21 CCL22 CCL23 CCL24 CCL25 CCL26 CCL27 CCL28 CCL3 CCL3L1 CCL4 CCL5 CCL7 CCL8 CCN1 CCN2 CD14 CD160 CD177 CD1D CD200 CD22 CD24 CD274 CD34 CD36 CD40LG CD47 CD48 CD52 CD55 CD58 CD59 CD5L CD6 CD70 CD80 CD86 CD99 CDH1 CEACAM1 CEACAM5 CEACAM6 CEACAM8 CEL CELA3B CFAP276 CFC1 CFH CGA CGB3 CGN CHAD CKLF CLCF1 CLEC2A CLEC2B CLEC3A CNTF CNTN2 CNTN4 COL11A1 COL14A1 COL16A1 COL18A1 COL1A1 COL1A2 COL2A1 COL3A1 COL4A1 COL4A2 COL4A3 COL4A4 COL4A5 COL4A6 COL5A1 COL5A2 COL5A3 COL6A1 COL6A2 COL6A3 COL7A1 COL8A1 COL9A1 COL9A2 COL9A3 COLQ COMP CORT CP CPAMD8 CRH CRIPTO CRP CSF1 CSF2 CSF3 CSH1 CSH2 CSHL1 CTF1 CTHRC1 CUBN CX3CL1 CXCL1 CXCL10 CXCL11 CXCL12 CXCL13 CXCL16 CXCL2 CXCL3 CXCL5 CXCL6 CXCL8 CXCL9 DCN DEFB1 DEFB103A DEFB103B DEFB106A DEFB4A DHH DKK1 DKK2 DLK1 DLK2 DLL1 DLL3 DLL4 DMP1 DSC1 DSC2 DSC3 DSCAM DSPP DUSP18 EBI3 ECM1 EDA EDIL3 EDN1 EDN2 EDN3 EFEMP1 EFEMP2 EFNA1 EFNA2 EFNA3 EFNA4 EFNA5 EFNB1 EFNB2 EFNB3 EGF EGFL8 EPGN EPO EREG F10 F11 F12 F13A1 F2 F7 F8 F9 FABP5 FADD FARP2 FASLG FAT4 FBLN1 FBLN2 FBN1 FCER2 FCN2 FGA FGB FGF1 FGF10 FGF11 FGF12 FGF13 FGF14 FGF16 FGF17 FGF18 FGF19 FGF2 FGF20 FGF21 FGF22 FGF23 FGF3 FGF4 FGF5 FGF6 FGF7 FGF8 FGF9 FGG FGL1 FIRRM FLT3LG FN1 FSHB FST FYN GAD1 GAL GALP GAS6 GAST GC GCG GDF1 GDF10 GDF11 GDF2 GDF5 GDF6 GDF7 GDF9 GDNF GH1 GH2 GHRH GHRL GIP GNAI2 GNAS GNB3 GNRH1 GNRH2 GPC3 GPC6 GPHA2 GPI GREM1 GRP GSTP1 GUCA2A GUCA2B GZMB HAS2 HAVCR1 HBEGF HCRT HDC HEBP1 HGF HHIPL2 HLA-A HLA-B HLA-C HLA-E HLA-F HLA-G HMGB1 HP HPX HRAS HRG HSP90AA1 HSP90B1 HSPA1A HSPA8 HSPG2 IAPP IBSP ICAM1 ICAM2 ICAM3 ICAM4 ICAM5 ICOSLG IFNA1 IFNA10 IFNA14 IFNA16 IFNA17 IFNA2 IFNA21 IFNA4 IFNA5 IFNA6 IFNA7 IFNA8 IFNB1 IFNE IFNG IFNL1 IFNL2 IFNL3 IFNW1 IGF1 IGF2 IGFBP4 IGFL1 IGFL2 IGFL3 IHH IL10 IL11 IL12A IL12B IL13 IL15 IL16 IL17A IL17B IL17C IL17F IL18 IL19 IL1A IL1B IL1RN IL2 IL20 IL21 IL22 IL23A IL24 IL25 IL26 IL27 IL3 IL31 IL33 IL34 IL36A IL36B IL36G IL38 IL4 IL5 IL6 IL7 IL9 INHA INHBA INHBB INHBC INHBE INS INSL3 INSL5 IRAK4 ITGB2 ITGB3BP ITIH2 JAG1 JAG2 JAM3 KISS1 KITLG KLK3 KLRB1 KNG1 KRTAP4-12 L1CAM LACRT LAMA1 LAMA2 LAMA3 LAMA4 LAMA5 LAMB1 LAMB2 LAMB3 LAMC1 LAMC2 LAMC3 LCN1 LCN2 LEFTY1 LEFTY2 LEP LGALS1 LGALS3BP LGALS8 LGALS9 LHB LIF LILRB4 LIN7C LIPC LIPH LPA LPL LRP1B LRPAP1 LTA LTB LTBP1 LTBP3 LTF LUM LY6G5C LY86 LYPD3 LYZ MADCAM1 MAPK1 MATN1 MBL2 MDK MELTF MEPE MFAP2 MFAP5 MFGE8 MFNG MIA MICA MICB MLN MMP1 MMP12 MMP13 MMP2 MMP7 MMP9 MRC1 MST1 MSTN MTMR4 MUC2 MUC7 MYOC NAMPT NCAM1 NCAN NDP NECTIN1 NECTIN2 NECTIN3 NGF NID1 NID2 NLGN1 NLGN2 NLGN3 NMB NMS NMU NODAL NPB NPFF NPNT NPPA NPPB NPPC NPS NPVF NPW NPY NRG1 NRG2 NRG3 NRG4 NRTN NTF3 NTF4 NTN1 NTN3 NTN4 NTNG1 NTNG2 NTS NUCB2 NXPH1 NXPH2 NXPH3 OBP2A OLAH OLFM2 OMG ORM1 OSM OSTN OXT P4HB PAPLN PCSK9 PDAP1 PDCD1LG2 PDGFA PDGFB PDGFC PDGFD PDX1 PDYN PECAM1 PENK PF4 PGF PI3 PIGF PIP PKM PLA2G10 PLAT PLAU PLG PLTP PMCH PNOC PODXL PODXL2 POMC PON2 PPBP PPY PRL PRLH PRND PROC PROK1 PROK2 PROS1 PRSS23 PSAP PSEN1 PSPN PTDSS1 PTGS2 PTH PTH2 PTHLH PTMA PTN PTPN11 PVR PYY QDPR QRFP RAET1E RARRES2 RBP3 RBP4 RELN REN RGMA RGMB RIMS1 RIMS2 RLN1 RLN2 RLN3 RNASE2 RPH3A RPS19 RPS27A RSPO1 RSPO2 RSPO3 RSPO4 RTN4 S100A1 S100A8 S100A9 SAA1 SCGB1A1 SCGB3A1 SCGB3A2 SCT SELPLG SEMA3A SEMA3B SEMA3C SEMA3D SEMA3E SEMA3F SEMA3G SEMA4A SEMA4B SEMA4C SEMA4D SEMA4F SEMA4G SEMA5A SEMA6A SEMA6D SEMA7A SERPINA1 SERPINA7 SERPINC1 SERPINE1 SERPINE2 SERPING1 SFRP1 SFTPA1 SFTPA2 SFTPD SHANK1 SHBG SHH SLIT1 SLIT2 SLIT3 SLPI SORBS1 SOST SPINK1 SPINT1 SPON2 SPP1 SPTAN1 SPTBN2 SST ST6GAL1 SYK SYTL3 TAC1 TAC3 TAC4 TCN2 TCTN1 TF TFPI TG TGFA TGFB1 TGFB2 TGFB3 TGM2 TGS1 THBS1 THBS2 THPO TIMP1 TIMP2 TIMP3 TLN1 TNC TNF TNFSF10 TNFSF11 TNFSF12 TNFSF13 TNFSF13B TNFSF14 TNFSF15 TNFSF18 TNFSF4 TNFSF8 TNFSF9 TP53 TPH1 TRH TSHB TSLP TYROBP UBA52 UBB UBC UCN UCN2 UCN3 ULBP2 UTS2 UTS2B VASP VCAM1 VCAN VCL VEGFA VEGFB VEGFC VEGFD VIM VIP VTN VWF WNT1 WNT11 WNT16 WNT2 WNT2B WNT3 WNT3A WNT4 WNT5A WNT7A WNT7B WNT8A WNT8B XCL1 XCL2 YARS1 ZG16B ZP3

Column: Table_2.xlsx-LRdb-Receptor
Caption: supported by at least two resources for subsequent analysis (35–39) ( Figure S1A , **Table S2**)  Ligand-receptor resources  Click here for additional data file
Genes (750): ABCA1 ACKR1 ACKR2 ACKR3 ACKR4 ACKR5 ACVR1 ACVR1B ACVR1C ACVR2A ACVR2B ACVRL1 ADAM17 ADCY1 ADCY7 ADCY8 ADCY9 ADCYAP1R1 ADGRB2 ADGRE2 ADGRE5 ADGRG1 ADGRL1 ADGRL2 ADGRL4 ADIPOR1 ADIPOR2 ADORA1 ADORA2B ADRA2A ADRA2B ADRB2 ADRB3 AGR2 AGTR1 AGTR2 ALCAM ALK ALOX5 AMFR AMHR2 APCDD1 APLNR APLP2 AQP1 AQP6 ART1 ASGR1 ASGR2 ASIC3 ATP1A3 ATP6AP2 ATRN AVPR1A AVPR1B AVPR2 AXL BAMBI BCAM BDKRB1 BDKRB2 BEX3 BMPR1A BMPR1B BMPR2 BOC BRS3 C3AR1 C5AR1 C5AR2 CACHD1 CACNA1C CALCR CALCRL CANX CATSPER1 CAV1 CCKAR CCKBR CCR1 CCR10 CCR2 CCR3 CCR4 CCR5 CCR6 CCR7 CCR8 CCR9 CCRL2 CD109 CD151 CD177 CD180 CD19 CD1A CD1B CD1D CD2 CD200R1 CD209 CD22 CD226 CD244 CD247 CD27 CD28 CD300LB CD300LF CD36 CD38 CD3D CD3G CD4 CD40 CD44 CD46 CD47 CD48 CD5 CD53 CD63 CD69 CD72 CD74 CD79A CD80 CD81 CD82 CD8A CD9 CD93 CD96 CDH10 CDH19 CDH2 CDH5 CDH6 CDH7 CDON CEACAM1 CEACAM8 CELSR1 CFTR CHRM1 CHRM3 CHRNA4 CLDN2 CLDN4 CLEC10A CLEC12A CLEC2B CLEC2D CLEC4M CMKLR1 CMKLR2 CNGA2 CNR1 CNTFR CNTN1 CNTNAP1 CNTNAP2 COL13A1 COL17A1 CR1 CR2 CRHR1 CRHR2 CRLF1 CSF1R CSF2RA CSF2RB CSF3R CSPG4 CTLA4 CX3CR1 CXCR1 CXCR2 CXCR3 CXCR4 CXCR5 CXCR6 DCBLD2 DCC DCHS1 DDR1 DDR2 DPP4 DRD2 DRD4 DSG1 DSG2 DYSF EDA2R EDAR EDNRA EDNRB EFNA3 EGFR ENG ENPEP EPHA1 EPHA10 EPHA2 EPHA3 EPHA4 EPHA5 EPHA6 EPHA7 EPHA8 EPHB1 EPHB2 EPHB3 EPHB4 EPHB6 EPOR ERAP1 ERBB2 ERBB3 ERBB4 ERG28 ESAM EZR F11R F2R F2RL1 F2RL2 F2RL3 F3 FAP FAS FCER1A FCGR1A FCGR2A FCRL4 FGFR1 FGFR2 FGFR3 FGFR4 FGFRL1 FLT1 FLT3 FLT4 FPR1 FPR2 FPR3 FSHR FXYD6 FZD1 FZD10 FZD2 FZD3 FZD4 FZD5 FZD6 FZD7 FZD8 FZD9 GABBR2 GALR1 GALR2 GALR3 GAS1 GCGR GFRA1 GFRA2 GFRA3 GFRA4 GHR GHRHR GHSR GIPR GJB2 GLP1R GLP2R GNRHR GP1BA GP1BB GP6 GP9 GPC1 GPC2 GPC4 GPC5 GPIHBP1 GPR135 GPR151 GPR162 GPR20 GPR37 GPR37L1 GPR39 GPR75 GPR84 GRIN2C GRIN2D GRM1 GRM3 GRM4 GRM5 GRM7 GRPR GUCY2C GUCY2D GYPE HAVCR2 HCRTR1 HCRTR2 HFE HHIP HJV HLA-F HMMR HRH1 HRH2 HRH3 HRH4 HTR1A HTR1B HTR1D HTR1E HTR1F HTR2A HTR2B HTR2C HTR4 HTR5A HTR6 HTR7 ICOS IFITM1 IFNAR1 IFNAR2 IFNGR1 IFNGR2 IFNLR1 IGF1R IGF2R IGFLR1 IL10RA IL10RB IL11RA IL12RB1 IL12RB2 IL13RA1 IL13RA2 IL15RA IL17RA IL17RB IL17RC IL17RE IL18BP IL18R1 IL18RAP IL1R1 IL1R2 IL1RAP IL1RAPL1 IL20RA IL20RB IL21R IL22RA1 IL22RA2 IL23R IL27RA IL2RA IL2RB IL2RG IL31RA IL33R IL36R IL36RN IL3RA IL4R IL5RA IL6R IL6ST IL7R IL9R INSR ITGA1 ITGA10 ITGA11 ITGA2 ITGA2B ITGA3 ITGA4 ITGA5 ITGA6 ITGA7 ITGA8 ITGA9 ITGAD ITGAE ITGAL ITGAM ITGAV ITGAX ITGB1 ITGB2 ITGB3 ITGB4 ITGB5 ITGB6 ITGB7 ITGB8 JMJD6 KCNA3 KCND1 KCND2 KCNJ10 KCNJ15 KCNJ4 KCNN4 KCNQ1 KCNQ3 KCNQ5 KDR KEL KIDINS220 KIR2DL1 KIR2DL3 KIR2DL4 KIR2DS4 KIR3DL1 KIR3DL2 KISS1R KIT KLB KLRC1 KLRC2 KLRD1 KLRF1 KLRF2 KLRG1 KLRK1 KREMEN1 KREMEN2 LAIR1 LAMP1 LDLR LEPR LGR4 LGR5 LGR6 LHCGR LIFR LILRA3 LILRA4 LILRB1 LILRB2 LINGO1 LMBR1L LPAR1 LPAR2 LPAR3 LPAR4 LRP1 LRP11 LRP2 LRP4 LRP5 LRP6 LRP8 LRRC4 LRRC4C LSR LTBR LY6G6C LY96 LYVE1 MAG MAGED1 MARCO MAS1 MC1R MC2R MC3R MC4R MC5R MCAM MCHR1 MCHR2 MERTK MET MFRP MGRN1 MIP MLNR MMP24 MOG MPL MRC2 MRGPRX1 MRGPRX2 MSN MST1R MTNR1A MTNR1B MTTP MUSK MYLK MYLK2 NCR3 NCSTN NECTIN1 NECTIN2 NECTIN3 NECTIN4 NEO1 NGFR NMBR NMUR1 NMUR2 NOTCH1 NOTCH2 NOTCH3 NOTCH4 NPBWR1 NPBWR2 NPFFR1 NPFFR2 NPR1 NPR2 NPR3 NPSR1 NPTN NPY1R NPY2R NPY4R NPY5R NRCAM NRP1 NRP2 NRSN1 NRXN1 NRXN2 NRXN3 NT5E NTRK1 NTRK2 NTRK3 NTSR1 NTSR2 OCLN OGFR OLR1 OPRD1 OPRK1 OPRL1 OPRM1 OR1E1 OR1G1 ORAI2 OSMR OXTR P2RX7 P2RY12 P2RY14 PDCD1 PDCD2 PDE1A PDE1B PDE1C PDGFRA PDGFRB PECAM1 PGAP6 PGRMC1 PHEX PILRA PLA2R1 PLAUR PLD2 PLG PLGRKT PLPP6 PLSCR4 PLXNA1 PLXNA2 PLXNA3 PLXNA4 PLXNB1 PLXNB2 PLXNB3 PLXNC1 PLXND1 PRLHR PRLR PROCR PROKR1 PROKR2 PTCH1 PTCH2 PTGDR PTGDR2 PTGIR PTH1R PTH2R PTPRA PTPRB PTPRC PTPRD PTPRF PTPRG PTPRM PTPRS PTPRU PTPRZ1 PVR PVRIG QRFPR RAMP1 RAMP2 RAMP3 RET RHAG RHBDL2 RIPK1 ROBO1 ROBO2 ROBO3 ROBO4 ROR1 ROR2 RPSA RTN4R RTN4RL1 RXFP1 RXFP2 RXFP3 RXFP4 RXRA RYK S1PR1 S1PR3 S1PR4 S1PR5 SCARB1 SCARF1 SCN10A SCN4A SCN5A SCN8A SCTR SDC1 SDC2 SDC3 SDC4 SELE SELL SELP SIGLEC10 SIRPA SIRPB1 SIRPG SLC16A2 SLC16A4 SLC17A7 SLC18A2 SLC18A3 SLC2A2 SLC37A1 SLC40A1 SLC44A5 SLC45A3 SLC5A11 SLC9C2 SMAD3 SMO SORCS3 SORL1 SORT1 SPN SSTR1 SSTR2 SSTR3 SSTR4 SSTR5 ST14 STRA6 TACR1 TACR2 TACR3 TBXA2R TEK TFR2 TFRC TGFBR1 TGFBR2 TGFBR3 THBD THY1 TIE1 TIGIT TLR1 TLR2 TLR4 TLR5 TLR6 TLR7 TLR9 TMEM222 TMEM67 TMPRSS6 TNFRSF10A TNFRSF10B TNFRSF10C TNFRSF10D TNFRSF11A TNFRSF11B TNFRSF12A TNFRSF13B TNFRSF13C TNFRSF14 TNFRSF17 TNFRSF18 TNFRSF19 TNFRSF1A TNFRSF1B TNFRSF21 TNFRSF25 TNFRSF4 TNFRSF6B TNFRSF8 TNFRSF9 TRADD TRAF2 TRAF3 TREM1 TREM2 TRHR TRPC3 TRPC5 TSHR TSPAN1 TYRO3 TYROBP UNC5A UNC5B UNC5C UNC5D UTS2R VANGL1 VIPR1 VIPR2 VLDLR VTCN1 XCR1 ZNRF3

Column: Table_2.xlsx-iTALK-Ligand
Caption: supported by at least two resources for subsequent analysis (35–39) ( Figure S1A , **Table S2**)  Ligand-receptor resources  Click here for additional data file
Genes (712): A2M AANAT ACE ADAM10 ADAM12 ADAM15 ADAM17 ADAM2 ADAM23 ADAM28 ADAM9 ADCYAP1 ADIPOQ ADM ADM2 AFDN AGRN AGRP AGT AHSG ALB ALOX5AP AMELX AMELY AMH ANGPT1 ANGPT2 ANGPT4 ANGPTL1 ANGPTL2 ANGPTL3 ANGPTL4 ANOS1 ANXA1 APLN APOB APOC3 APOD APOE APP AREG ARF1 ARTN ASIP AVP AZGP1 B2M BCAN BDNF BGN BMP10 BMP15 BMP2 BMP3 BMP4 BMP5 BMP6 BMP7 BMP8B BST1 BTC BTLA C1QA C1QB C1QTNF1 C1QTNF5 C3 C4A C4B C4BPA C5 C6orf15 CALCA CALCB CALM1 CALM2 CALM3 CALR CAMP CCK CCL1 CCL11 CCL13 CCL14 CCL15 CCL16 CCL17 CCL18 CCL19 CCL2 CCL20 CCL21 CCL22 CCL23 CCL24 CCL25 CCL26 CCL27 CCL28 CCL3 CCL3L1 CCL3L3 CCL4 CCL5 CCL7 CCL8 CCN1 CCN2 CD14 CD24 CD274 CD34 CD40LG CD55 CD5L CD70 CD80 CD86 CDH1 CEL CELA3B CFAP276 CFH CGA CGB8 CGN CHAD CLCF1 CLEC11A CLEC3A CNTF CNTN2 CNTN4 COL11A1 COL14A1 COL18A1 COL1A1 COL1A2 COL2A1 COL3A1 COL4A1 COL4A2 COL4A3 COL4A4 COL4A5 COL4A6 COL5A1 COL5A2 COL5A3 COL6A1 COL6A2 COL6A3 COL7A1 COL8A1 COL9A1 COL9A2 COL9A3 COLQ CORT CP CPAMD8 CRH CRIPTO CRP CSF1 CSF2 CSF3 CSH1 CSH2 CSHL1 CTF1 CTHRC1 CUBN CX3CL1 CXCL1 CXCL10 CXCL11 CXCL12 CXCL13 CXCL16 CXCL2 CXCL3 CXCL5 CXCL6 CXCL8 CXCL9 DCN DEFB1 DEFB103A DEFB103B DEFB4A DEFB4B DHH DKK1 DKK2 DLK1 DLK2 DLL1 DLL3 DLL4 DSCAM DUSP18 EBI3 ECM1 EDA EDIL3 EDN1 EDN2 EDN3 EFEMP1 EFEMP2 EFNA1 EFNA2 EFNA3 EFNA4 EFNA5 EFNB1 EFNB2 EFNB3 EGF EGFL8 EPGN EPO EREG F10 F11 F12 F13A1 F2 F7 F8 F9 FARP2 FASLG FAT4 FBLN1 FBLN2 FBN1 FCN2 FGA FGB FGF1 FGF10 FGF11 FGF12 FGF13 FGF14 FGF16 FGF17 FGF18 FGF19 FGF2 FGF20 FGF21 FGF22 FGF23 FGF3 FGF4 FGF5 FGF6 FGF7 FGF8 FGF9 FGG FGL1 FIRRM FLT3LG FN1 FSHB FST GAD1 GAL GALP GAS6 GAST GCG GDF10 GDF11 GDF2 GDF5 GDF6 GDF7 GDF9 GDNF GH1 GH2 GHRH GHRL GIP GNAI2 GNAS GNB3 GNRH1 GNRH2 GPC3 GPHA2 GPI GREM1 GRP GSTP1 GUCA2A GUCA2B GZMB HAS2 HBEGF HCRT HDC HEBP1 HGF HHIPL2 HLA-A HLA-B HLA-C HLA-DRB1 HLA-E HLA-G HMGB1 HP HRAS HRG HSP90AA1 HSP90B1 HSPA1A HSPG2 IAPP IBSP ICAM1 ICAM2 ICAM3 ICAM4 ICAM5 ICOSLG IFNA1 IFNA10 IFNA13 IFNA14 IFNA16 IFNA17 IFNA2 IFNA21 IFNA4 IFNA5 IFNA6 IFNA7 IFNA8 IFNB1 IFNG IFNL1 IFNL2 IFNL3 IFNW1 IGF1 IGF2 IGFBP4 IGFL1 IGFL2 IGFL3 IHH IL10 IL11 IL12A IL12B IL13 IL15 IL16 IL17A IL17B IL17F IL18 IL19 IL1A IL1B IL1RN IL2 IL20 IL21 IL22 IL23A IL24 IL25 IL26 IL27 IL3 IL31 IL34 IL38 IL4 IL5 IL6 IL7 IL9 INHA INHBA INHBB INHBC INHBE INS INSL3 INSL5 ITGB3BP ITIH2 JAG1 JAG2 KISS1 KITLG KLK3 KNG1 KRTAP4-12 L1CAM LACRT LAMA1 LAMA2 LAMA3 LAMA4 LAMA5 LAMB1 LAMB2 LAMB3 LAMC1 LAMC2 LAMC3 LCN1 LCN2 LEFTY2 LEP LGALS3BP LGALS9 LHB LIF LIN7C LIPC LIPH LPA LPL LRP1B LRPAP1 LTA LTB LTBP1 LTBP3 LTF LY6G5C LY86 LYPD3 LYZ MADCAM1 MATN1 MBL2 MDK MELTF MEPE MFAP2 MFAP5 MFGE8 MFNG MIA MLN MMP1 MMP12 MMP13 MMP2 MMP7 MMP9 MST1 MSTN MUC2 MUC7 MYOC NAMPT NCAM1 NCAN NCR3LG1 NDP NGF NID1 NID2 NLGN1 NLGN2 NLGN3 NMB NMS NMU NODAL NPB NPFF NPNT NPPA NPPB NPPC NPS NPVF NPW NPY NRG1 NRG2 NRG3 NRG4 NRTN NTF3 NTF4 NTN1 NTN3 NTN4 NTNG1 NTNG2 NTS NUCB2 NXPH1 NXPH2 NXPH3 OBP2A OLAH OLFM2 OMG ORM1 OSM OSTN OXT P4HB PAPLN PCSK9 PDAP1 PDCD1LG2 PDGFA PDGFB PDGFC PDGFD PDX1 PDYN PENK PF4 PGF PI3 PIGF PIP PKM PLA2G10 PLAT PLAU PLG PLTP PMCH PNOC PODXL PODXL2 POMC PON2 PPBP PPY PRL PRLH PRND PROC PROK1 PROK2 PROS1 PRSS23 PSAP PSEN1 PSPN PTDSS1 PTGS2 PTH PTH2 PTHLH PTMA PTN PYY QDPR QRFP RAET1E RARRES2 RBP3 RBP4 RELN REN RGMA RGMB RIMS1 RIMS2 RLN1 RLN2 RLN3 RNASE2 RPH3A RPS19 RSPO1 RSPO2 RSPO3 RSPO4 RTN4 S100A8 S100A9 SAA1 SCGB1A1 SCGB3A1 SCGB3A2 SCT SELPLG SEMA3A SEMA3B SEMA3C SEMA3D SEMA3E SEMA3F SEMA3G SEMA4A SEMA4B SEMA4C SEMA4D SEMA4F SEMA4G SEMA5A SEMA6A SEMA6D SEMA7A SERPINA1 SERPINA7 SERPINC1 SERPINE1 SERPINE2 SERPING1 SFRP1 SFTPA1 SFTPA2 SFTPD SHANK1 SHBG SHH SLIT1 SLIT2 SLIT3 SLPI SORBS1 SOST SPINK1 SPINT1 SPON2 SPP1 SST SYTL3 TAC1 TAC3 TAC4 TCN2 TCTN1 TF TFPI TG TGFA TGFB1 TGFB2 TGFB3 TGM2 THBS1 THBS2 THPO TIMP1 TIMP2 TIMP3 TNC TNF TNFRSF14 TNFRSF4 TNFSF10 TNFSF11 TNFSF12 TNFSF13 TNFSF13B TNFSF14 TNFSF15 TNFSF18 TNFSF4 TNFSF8 TNFSF9 TPH1 TRH TSHB TSLP UBA52 UCN UCN2 UCN3 ULBP2 UTS2 UTS2B VASP VCAM1 VCAN VEGFA VEGFB VEGFC VEGFD VIM VIP VTN VWF WNT1 WNT11 WNT16 WNT2 WNT3 WNT3A WNT4 WNT5A WNT7A WNT7B XCL1 XCL2 YARS1 ZG16B ZP3

Column: Table_2.xlsx-iTALK-Receptor
Caption: supported by at least two resources for subsequent analysis (35–39) ( Figure S1A , **Table S2**)  Ligand-receptor resources  Click here for additional data file
Genes (698): ABCA1 ACKR1 ACKR2 ACKR3 ACKR4 ACKR5 ACVR1 ACVR1B ACVR1C ACVR2A ACVR2B ACVRL1 ADCY1 ADCY7 ADCY8 ADCY9 ADCYAP1R1 ADGRB2 ADGRE2 ADGRG1 ADGRL1 ADGRL2 ADGRL4 ADIPOR1 ADIPOR2 ADORA1 ADORA2B ADRA2A ADRA2B ADRB2 ADRB3 AGR2 AGTR1 AGTR2 ALK ALOX5 AMFR AMHR2 APCDD1 APLNR APLP2 AQP1 AQP6 ART1 ASGR1 ASGR2 ASIC3 ATP1A3 ATP6AP2 ATRN AVPR1A AVPR1B AVPR2 AXL BAMBI BCAM BDKRB1 BDKRB2 BEX3 BMPR1A BMPR1B BMPR2 BOC BRS3 BTLA C3AR1 C5AR1 C5AR2 CACHD1 CACNA1C CALCR CALCRL CANX CATSPER1 CAV1 CCKAR CCKBR CCR1 CCR10 CCR2 CCR3 CCR4 CCR5 CCR6 CCR7 CCR8 CCR9 CCRL2 CD109 CD151 CD177 CD180 CD19 CD1A CD1B CD247 CD27 CD28 CD36 CD3D CD3G CD4 CD40 CD44 CD46 CD47 CD48 CD5 CD53 CD63 CD72 CD74 CD79A CD81 CD82 CD9 CD93 CDH10 CDH19 CDH2 CDH5 CDH6 CDH7 CDON CELSR1 CFTR CHRM1 CHRM3 CHRNA4 CLDN2 CLDN4 CLEC10A CLEC2B CLEC4M CMKLR1 CMKLR2 CNGA2 CNR1 CNTFR CNTN1 CNTNAP1 CNTNAP2 COL13A1 COL17A1 CR1 CRHR1 CRHR2 CRLF1 CSF1R CSF2RA CSF2RB CSF3R CSPG4 CTLA4 CX3CR1 CXCR1 CXCR2 CXCR3 CXCR4 CXCR5 CXCR6 DCBLD2 DCC DCHS1 DDR1 DDR2 DLK2 DPP4 DRD2 DRD4 DYSF EDA2R EDAR EDNRA EDNRB EGFR ENG EPHA1 EPHA2 EPHA3 EPHA4 EPHA5 EPHA6 EPHA7 EPHA8 EPHB1 EPHB2 EPHB3 EPHB4 EPHB6 EPOR ERAP1 ERBB2 ERBB3 ERBB4 ERG28 ESAM F11R F2R F2RL1 F2RL2 F2RL3 F3 FAP FAS FCER1A FCGR1A FGFR1 FGFR2 FGFR3 FGFR4 FGFRL1 FLT1 FLT3 FLT4 FPR1 FPR2 FPR3 FSHR FXYD6 FZD1 FZD10 FZD2 FZD3 FZD4 FZD5 FZD6 FZD7 FZD8 FZD9 GABBR2 GALR1 GALR2 GALR3 GCGR GFRA1 GFRA2 GFRA3 GFRA4 GHR GHRHR GHSR GIPR GJB2 GLP1R GLP2R GNRHR GP1BA GP1BB GP6 GP9 GPC1 GPC2 GPC4 GPC5 GPIHBP1 GPR135 GPR151 GPR162 GPR37 GPR37L1 GPR39 GPR75 GRIN2C GRIN2D GRM1 GRM3 GRM4 GRM5 GRM7 GRPR GUCY2C GUCY2D GYPE HAVCR2 HCRTR1 HCRTR2 HFE HHIP HJV HLA-F HMMR HRH1 HRH2 HRH3 HRH4 HTR1A HTR1B HTR1D HTR1E HTR1F HTR2A HTR2B HTR2C HTR4 HTR5A HTR6 HTR7 ICOS IFITM1 IFNAR1 IFNAR2 IFNGR1 IFNGR2 IFNLR1 IGF1R IGF2R IGFLR1 IL10RA IL10RB IL11RA IL12RB1 IL12RB2 IL13RA1 IL13RA2 IL15RA IL17RA IL17RB IL17RC IL18R1 IL18RAP IL1R1 IL1R2 IL1RAP IL1RAPL1 IL20RA IL20RB IL21R IL22RA1 IL22RA2 IL23R IL27RA IL2RA IL2RB IL2RG IL31RA IL36R IL3RA IL4R IL5RA IL6R IL6ST IL7R IL9R INSR ITGA1 ITGA10 ITGA11 ITGA2 ITGA2B ITGA3 ITGA4 ITGA5 ITGA6 ITGA7 ITGA8 ITGA9 ITGAD ITGAE ITGAL ITGAM ITGAV ITGAX ITGB1 ITGB2 ITGB3 ITGB4 ITGB5 ITGB6 ITGB7 ITGB8 JMJD6 KCNA3 KCND1 KCND2 KCNJ10 KCNJ15 KCNJ4 KCNN4 KCNQ1 KCNQ3 KCNQ5 KDR KEL KIDINS220 KIR2DL1 KIR2DL3 KIR2DL4 KIR2DS4 KIR3DL1 KIR3DL2 KISS1R KIT KLB KLRC1 KLRC2 KLRD1 KLRG1 KLRK1 KREMEN1 KREMEN2 LAMP1 LDLR LEPR LGR4 LGR5 LGR6 LHCGR LIFR LILRA3 LILRB1 LILRB2 LINGO1 LMBR1L LPAR1 LPAR2 LPAR3 LPAR4 LRP1 LRP11 LRP2 LRP4 LRP5 LRP6 LRP8 LRRC4 LRRC4C LSR LTBR LY6G6C LY96 LYVE1 MAG MAGED1 MARCO MAS1 MC1R MC2R MC3R MC4R MC5R MCAM MCHR1 MCHR2 MERTK MET MFRP MGRN1 MIP MLNR MMP24 MOG MPL MRC2 MRGPRX1 MRGPRX2 MST1R MTNR1A MTNR1B MUSK MYLK MYLK2 NCR3 NCSTN NECTIN1 NECTIN2 NECTIN3 NECTIN4 NEO1 NGFR NMBR NMUR1 NMUR2 NOTCH1 NOTCH2 NOTCH3 NOTCH4 NPBWR1 NPBWR2 NPFFR1 NPFFR2 NPR1 NPR2 NPR3 NPSR1 NPTN NPY1R NPY2R NPY4R NPY5R NRCAM NRP1 NRP2 NRSN1 NRXN1 NRXN2 NRXN3 NT5E NTRK1 NTRK2 NTRK3 NTSR1 NTSR2 OCLN OGFR OLR1 OPRD1 OPRK1 OPRL1 OPRM1 OR1E1 OR1G1 ORAI2 OSMR OXTR P2RX7 P2RY12 P2RY14 PDCD1 PDE1A PDE1B PDE1C PDGFRA PDGFRB PECAM1 PGAP6 PGRMC1 PHEX PLA2R1 PLAUR PLD2 PLGRKT PLPP6 PLSCR4 PLXNA1 PLXNA2 PLXNA3 PLXNA4 PLXNB1 PLXNB2 PLXNB3 PLXNC1 PLXND1 PRLHR PRLR PROCR PROKR1 PROKR2 PTCH1 PTCH2 PTGDR PTGDR2 PTGIR PTH1R PTH2R PTPRA PTPRB PTPRD PTPRF PTPRG PTPRM PTPRS PTPRU PTPRZ1 PVR QRFPR RAMP1 RAMP2 RAMP3 RET RHAG RHBDL2 ROBO1 ROBO2 ROBO3 ROBO4 ROR1 ROR2 RPSA RTN4R RTN4RL1 RXFP1 RXFP2 RXFP3 RXFP4 RYK S1PR1 S1PR3 S1PR4 S1PR5 SCARB1 SCARF1 SCN10A SCN4A SCN5A SCN8A SCTR SDC1 SDC2 SDC3 SDC4 SELE SELL SELP SIGLEC10 SIRPA SIRPB1 SIRPG SLC16A2 SLC16A4 SLC17A7 SLC18A2 SLC18A3 SLC2A2 SLC37A1 SLC40A1 SLC44A5 SLC45A3 SLC5A11 SLC9C2 SMO SORCS3 SORL1 SORT1 SSTR1 SSTR2 SSTR3 SSTR4 SSTR5 ST14 STRA6 TACR1 TACR2 TACR3 TBXA2R TEK TFR2 TFRC TGFBR1 TGFBR2 TGFBR3 THBD TIE1 TLR1 TLR2 TLR4 TLR5 TLR6 TLR7 TLR9 TMEM222 TMEM67 TMIGD2 TMPRSS6 TNFRSF10A TNFRSF10B TNFRSF10C TNFRSF10D TNFRSF11A TNFRSF11B TNFRSF12A TNFRSF13B TNFRSF13C TNFRSF14 TNFRSF17 TNFRSF18 TNFRSF19 TNFRSF1A TNFRSF1B TNFRSF21 TNFRSF25 TNFRSF4 TNFRSF6B TNFRSF8 TNFRSF9 TNFSF4 TRAF2 TRAF3 TREM2 TRHR TRPC3 TRPC5 TSHR TSPAN1 TYRO3 TYROBP UNC5A UNC5B UNC5C UNC5D UTS2R VANGL1 VIPR1 VIPR2 VLDLR VTCN1 XCR1 ZNRF3
